Paper: PMC9491567
Source: Rummagene, which extracts columns of genes from supplementary tables. Genes are given as human symbols even where the study used another organism, and not in the table's order.

Column: pcbi.1010497.s031.docx-0-Gene
Caption: The top bridging miRNAs and the hub genes among ceRNA triplets are shown in **S15**  Top bridging miRNAs and their corresponding hub gene among ceRNAs in the two TCGA datasets.(DOCX)  Click here for additional data file
Genes (40): ABL1 ACSL1 ADGRG2 AKT2 ALS2 ASH1L ASTN1 ASXL2 ATP11A B4GAT1 BAX BCL9 BMI1 BORCS5 BRD3 C9orf72 CCDC121 CCND2 CEP120 CHAF1B CLMP CPEB1 CRTC2 DSEL ETS1 FUT1 IRF2 LDAF1 MAP3K11 MEGF6 NCOA3 PDGFRA PDZD2 PKP4 PPY PSIP1 SETD5 SMAD4 TP53INP1 TPM4

Column: pcbi.1010497.s032.docx-0-Gene
Caption: bridging miRNAs and the hub genes among ceRNA triplets are shown in S15 and **S16**  Hub genes among ceRNA triplets in the two TCGA datasets.(DOCX)  Click here for additional data file
Genes (18): ATP2A2 BZW2 CFL2 CPEB3 FOXP1 GALNT15 GGA3 HMGA2 KLF9 KLK10 PDGFRA PLEKHG6 RNF38 TARBP2 TBL1XR1 TP53INP1 TRAPPC8 ZNF644
